Gene lists read by software from the paper's tables and supplementary files (Rummagene). Names were converted to human gene symbols, whatever the organism studied; row order is not kept.

Genes (14): CCNA2, CDK4, CDC20, CDK1, ADRB2, APP, BARD1, CAV1, TKT, CDKN2A, MDM2, PCNA, BUB1B, LGALS3
Column: ott-10-3017.nxml--Gene
Caption: 46 DDLPS samples. The final 14 hub genes and corresponding degrees are presented in **Table 2**  Identified hub genes in the PPI networkAPPMDM2CDK1PCNATKTCDK4CDC20BUB1BBARD1ADRB2LGALS3CAV1CCNA2CDKN2A

Paper: PMC5481278
